Paper: PMC3155567 (part 1 of 2)
Source: Rummagene, which extracts columns of genes from supplementary tables. Genes are given as human symbols even where the study used another organism, and not in the table's order.

Column: pone.0023506.s009.xls-Table_S5B-Unnamed_2
Caption: mouse liver; similarly, 158 of 755 rat orthologs showed sex-biased expression in rat liver (**Table S5A**)  (A) Comparison of genes showing sex-biased expression in human, mouse and rat liver, and effect of hypophysectomy in mouse and rat. (B) List of 434 genes that show sex-biased expression in both human and mouse liver. (C) List of 158 genes that show sex-biased expression in both human and rat liver. (D–F) Listings of enriched functional clusters identified by DAVID (enrichment score >1.5) for genes that show sex-biased expression in human liver and either mouse liver (D) or rat liver (E) or mouse and rat liver (F), and where expression of the sex-biased mouse and rat genes is altered by hypophysectomy.(XLS)  Click here for additional data file
Genes (428): FBXO21, SPP2, PNPLA3, LONP2, TRAM2, GCC2, KCTD7, SUSD3, DMTF1, SLC24A4, PCP4L1, BCO2, PFN4, ZNF654, IVD, ADD1, CYP7A1, MYCN, SEL1L, EFHC1, KIF3A, TBC1D2B, MIER1, DNAAF9, ABCA1, MLLT6, RTN2, MPP7, MTRFR, RAB3B, P2RX7, MEF2A, SP4, CSPP1, IGF1, DDX24, TLE2, KMT2C, P2RY1, PDPK1, TUT7, QKI, WASHC4, ZNF704, NOL6, CUX2, TPM1, PTH2R, PPP3CA, PEG3, ZBTB38, MEIG1, LPP, SLCO1A2, E2F5, NF2, PFKFB3, TLN2, ACSS3, CEP97, EVC, GAPVD1, EPB41L1, CGN, SGCB, EIF1AX, HPS5, NOS1, FGF7, RASL11B, PFDN1, SNX19, PLEK2, BRI3BP, CXXC5, GNPTAB, RBFOX2, SPATA1, ALDH5A1, GABRB3, RBAK, ORC4, SULF2, HSPA4L, MED1, MBL2, SLF1, PLEKHA2, TMEM17, CCDC174, STRN, POLD3, ARMH4, CDC40, TTC28, FIGN, CCDC88A, EDA, PGM3, DGAT2, DPYS, MAGI3, HLTF, ATP11A, PGAP4, EML4, UACA, DUSP8, JMJD1C, BMP2, SYNJ2BP, MARVELD3, NKTR, GNA14, AGMAT, SLC35E3, NDST3, ABCA5, ACBD5, EVI5, EHBP1L1, ZC3H18, PRKD3, ZNF800, GPAM, GMDS, NFIA, ENPP2, SRI, ANK3, KMT2A, NPAT, PTPRC, GLG1, MYH10, PCDHB14, ZNRF3, RBM47, TSPAN5, TRIM36, ZFP90, SZRD1, CSRP2, REEP6, ICA1L, GNB5, GFRA1, MAPDA, RAB11FIP1, MICAL2, POP1, MOSPD2, NIPSNAP1, DOK5, PPP4R2, COL4A5, KIAA1549, FCHO2, ABCA13, GIGYF2, ERC1, RGS12, KANK2, ZFX, MAST1, PFN2, SAV1, NIPBL, RPS4Y2, GRHL1, PARD3B, OTUD4, DAPK2, STS, SLC25A12, FYB1, ALDOC, PHYH, KRAS, BRD3, RORA, PBX1, OXR1, ALCAM, TACC1, ASPH, ART4, TRIP11, CYCS, CSTB, FAM222A, FKBP1B, UGT2B17, ZNF566, GBP4, PHTF2, YTHDC2, SETD2, PRKG1, SYDE2, SRRM1, TRIB2, SAFB, IFIT1, CMTM4, CCNK, DIPK2A, LGALS1, EP300, PLD5, H6PD, MAP9, ZNF22, WDFY3, RRAGD, CCND1, DNAAF11, FNIP1, GHR, KLHL3, ATF7IP, TTLL7, GABPB2, SUCNR1, TMTC1, USP9Y, LAMA3, FMR1, ILRUN, NFIX, ARHGEF4, TLR3, IGSF10, CLEC1A, SPIRE1, CXXC4, PRG2, TMEM106A, NME5, KLF6, APOA5, WNK4, DUSP10, YBX2, TBC1D23, OFD1, RUNX1T1, ANK1, SLX4IP, FDFT1, WAC, CCDC38, SLC38A2, COL15A1, ARID4A, BBX, CDH15, CCDC137, TET2, IRF2BPL, RFC1, HOXD11, IGF2, CNTLN, SCML4, ZNF148, LRRCC1, ENOX2, DGAT1, MPDZ, CYP4X1, KLF13, SETD5, MICAL3, DZIP3, PLA1A, CEP68, GPR82, UGT2B15, BORCS7, DOCK7, CPEB4, MTG2, APCS, TAOK1, RASA2, CDCA7L, CMBL, KCTD9, LIPC, RIT1, TMOD1, NR2C2, ASH1L, SEC24B, OPHN1, ZNF652, SMG6, RBM24, AGGF1, KIAA0319L, SOX6, NID1, RAB3A, TTC3, CEP152, FNBP1L, NOL8, NUCKS1, NEURL1, CRTC3, PGRMC1, TSGA10, LARP1, ZNF770, MOB3B, EFCAB14, TMEM140, ATG3, APOA4, CNKSR3, CPE, CABIN1, DCPS, BLTP1, LMTK1, CCSAP, EDEM1, APPL1, ANGPTL1, ABCB1, SUPT16H, FGD4, PURA, THRAP3, PPP1R12A, ETNPPL, DDX3Y, CDC14B, ARL13B, DSEL, ZNF329, LPGAT1, BPTF, CMYA5, ARHGAP29, GUCY1A1, UTY, DDX3X, HADHA, ATP11B, HOXB3, ANGPTL4, MAP4K5, TIMM8A, ETV6, HMOX2, ARHGAP35, IPO9, ANKRD50, DHTKD1, CSNK1G1, ZFPM2, SORD, CEP89, RIF1, SAFB2, SORL1, EMSY, IL36G, COL14A1, HERC2, COL4A4, MGA, PTPRE, CLMN, SPATA9, SESN3, FYB2, KPNA3, PCYOX1, LHX2, ASCL1, ONECUT2, SF3B1, ZMAT1, PRSS12, SPATA13, UBR1, PPFIBP1, GTF2A1, RHOBTB3, BDP1, LRP4, CYP1A2, CXorf38, MYH11, MATCAP2, TNS1, SKIC3, PHTF1, ITPRID2, CLDN1, ANKRD12, THSD7A, AHCTF1, DAZL, COX18, ERCC6L2, TSPAN13, NEK1, MAP7D3, TFF1, INTU, PPP1R9A, NEDD9, SLC25A37, FMO2, SLC49A3, FOXN2, CYP17A1, TUFT1, LRRC19, SUSD4, RHOU, DPY19L3, COA8, NOCT

Column: pone.0023506.s009.xls-Table_S5C-Unnamed_2
Genes (157): ASPM, POLD3, PGM3, EIF1AX, CYP17A1, ALDH5A1, GPAT2, KDM8, TMEM150C, ATRX, ALCAM, APOA5, SESN3, BLMH, KRAS, CYP1A2, PLA2G1B, SLC3A1, TRIM36, WDFY3, PHYH, PFN2, DST, SULF2, APOA4, ADH7, PBX1, HLTF, APOC4, BCO2, ANKIB1, TNFAIP2, BRI3BP, SOSTDC1, RFC1, GFRA1, RRAGD, SPIRE1, MED1, TMT1A, SCML4, CYP7A1, BMPR2, RPS4X, ALDOC, NOCT, APCS, NIPAL2, CLDN1, TBL1XR1, FKBP14, H6PD, CCDC34, GPX3, REEP6, ETV1, SYNJ2BP, SMG6, MYO5A, NR2F2, EPB41L1, KMT2A, PPFIBP1, CSTA, PPP1R12A, PHTF2, ASCL1, TSPAN5, ATG3, MBL2, DGAT2, RET, GJD4, PPP2R1B, CYB561, KDM5B, ITSN1, PDE11A, NRXN1, CUX2, CITED2, ACSM5, GGT1, GPAM, P2RX7, UGT2A3, SORL1, GNB5, RYBP, STX18, KPNA3, FBXO21, RAD23A, CSRP2, PTPRC, MANEA, MTPN, RUNX1T1, HADHA, PI4K2A, CPD, ARID4A, RFLNB, PWWP3B, DDX3X, DPYSL2, WDR31, PCDHB14, PRKD3, ATP11A, MPDZ, GPX2, TMEM97, FAM117B, STS, CCND1, TMOD1, INSIG1, ABCB1, RUNX1, TLR3, SQLE, PTPRE, SNCA, ESPL1, CYCS, ENPP2, GSN, FST, BRD3, BCL2L11, IGF1, PZP, PPARA, NFIX, PLA1A, AKR1B10, FMO2, LONP2, ERC1, LAMB3, POPDC2, PHTF1, TLE2, ZNF644, RPL9, MNT, DPP6, PPP3CA, PCP4L1, RORA, MICAL2, LAMA3, ONECUT1, HSPA4L, RAD54L2, DPY19L3

Column: pone.0023506.s006.xls-Table_S2A-Unnamed_3
Caption: female liver pool (fold-change<−1; female-biased expression). A total of 1,249 probes (genes), listed in **Table S2A**  (A) Lists of all (1249) sex-biased genes based on criteria |fold-change|>1.15 and composite array score >14 including M/F expression ratio, p-value and composite array score. (B) An additional 1041 sex-dependent genes (411 male liver predominantly expressed genes and 630 female liver predominantly expressed genes) based on criteria composite array score > = 12, p<0.005 and |fold-change|>1.15. (C) 19 sex-dependent zinc fingers on chromosome 19 based on criteria: composite array score > = 13, p<0.005 and |fold-change|>1.15. (D) 158 sex-biased genes involved in transcription. (E) 45 sex-biased genes associated with chromatin organization and modification. (F) 81 sex-biased genes associated with lipid metabolism. (G) 185 sex-biased genes associated with cardiovascular disease. (H) 40 sex-biased ADME and ADME-related genes.(XLS)  Click here for additional data file
Genes (937): PWWP3B, SORL1, SETD2, FGA, TRAPPC2, IDNK, SPNS1, FKBP1B, PLEKHA2, PLEKHM3, SLC38A2, NR2F2, NIPBL, PUM1, PGRMC1, TMOD1, FBXO21, SNAP25, ARSL, ZNF329, MPHOSPH8, RHOBTB1, GPAM, UGT2B15, DPYS, DDX27, MYRFL, CYB561, GNB5, TNFAIP2, MIA2, CSPP1, H6PD, DDX24, BRI3BP, ZNF385B, PRSS12, ASXL3, SPP2, MAP3K20, TBL1XR1, GJB2, MRO, DMTF1, RHOU, GABPA, ANOS1, NEBL, TCAF1, CYP7A1, LTBP3, CPT2, TUBE1, HMOX2, OTUD4, TRAM2, WDR31, CNIH3, CLIP1, GABPB2, ADGRD1, RFX7, CSTB, EDA, PURA, ZNF135, PPP1R12B, NME5, CLMN, IFIT1, MANEA, RGS12, SAFB, ANK1, CYP3A5, GPX3, ADD1, POPDC2, CYLD, PNMA6A, GRHL1, CNTNAP2, KLF6, ZNF22, ADAMTSL3, LRP6, CPD, OPHN1, MAST4, MOSPD2, TNR, ATF7IP2, DNAAF11, TPM1, GSN, BLMH, CXorf38, CGNL1, GGT1, TSPAN8, HENMT1, INSIG1, HP1BP3, GPC6, IKZF2, ADCYAP1, FBXO9, ITPRIPL2, USP2, NEDD9, ABHD17C, YWHAE, CRPPA, KDM8, POLD3, CGN, CCND3, RSF1, GPR82, UACA, PALS1, VWCE, GLG1, PPP6R3, CLEC12A, MAP7D3, SLC23A2, FNIP1, MICAL3, TAOK1, RAB3B, APOC4, MAPK4, COL4A5, PCDHA10, KPNA6, AGPAT5, PSG4, EVC2, TAF3, ZNF644, DSEL, SUSD4, APLF, NEIL2, TRIM36, ZFX, SLC26A2, RESF1, MAP9, H4C4, PGM3, SYCE1, KDM5D, SLC3A1, AKAP17A, C5orf24, CD99, GPN3, KCTD9, DPYSL2, NXF3, TMEM17, ABCB1, NRXN1, CHRM3, PCDHB14, HSPA4L, MYH11, TLE2, SLC35E3, ANGPTL4, USP35, ANKRD36B, VPS50, CEP68, MAB21L4, PAXBP1, PARD3B, CUX2, HOXB3, PLCXD1, ITPRID2, CYP4X1, NLGN4Y, PFDN1, ONECUT2, DDX3Y, DOCK7, DPY19L3, SLCO1A2, DNAH6, H4C3, ALDH5A1, LIPC, TSGA10, MED1, TBL1Y, PI4K2A, ATP11A, GPR180, ANKRD50, YBX2, CCDC88A, CLEC1A, PPP2R1B, RPL9, PUDP, BCL2L11, KLHL23, CCDC38, COQ6, FIGN, CFAP44, ART4, SQLE, NIPAL2, ASPM, PHYH, DCAF7, THRAP3, FNBP1L, DAZ4, SPATA9, KDM6A, FRMD7, NR2C2, HLTF, TLN2, KIF3A, CYCS, MIB1, COX6A2, SAMD9, EIF2AK2, GATD3, SLC60A2, RANBP17, TNFRSF10A, CTNNA3, RRAGD, EMC1, IL1RAPL1, MACROH2A2, TRIB2, MEIG1, TNS1, PFN2, RBM25, UGT2A3, PFN4, FAM135A, MPDZ, TTC39C, DNAJC3, H4C13, ARL13B, TET2, BLTP1, KDM5C, GNPTAB, SOX6, ZBTB44, HSPA4, MRPS6, KRAS, ITSN2, CABIN1, CXXC5, CYTH2, TSPAN5, TK2, PRRC2C, SLF2, DOT1L, CHRM2, PDPK1, TRIM2, MNT, DNAJC22, TACC2, GJB1, RAB3A, CREB5, ZFP90, EPHB1, TRIP11, ILRUN, GMCL2, FGD4, SLC2A13, TGDS, PKN2, UPF3A, PNPLA4, AMOTL1, LSM11, AKR1B10, COL14A1, TMT1A, H4C2, COA8, HNRNPUL2, TOM1L2, ZNF654, SCRN1, LRRC8B, RALGAPA2, PRKD3, SNCA, NOS1, NDST3, KHDRBS1, SPESP1, THAP5, PCDH20, PLA2G1B, KDM4C, PPP6R2, PPP1R9A, PIK3R3, ZNF549, ADH7, TIMM23, HERC2, TBC1D23, CPED1, NCOA3, ARID4A, MTRFR, PPP3CA, FGB, GGTLC2, SCML4, PRAMEF14, RIT1, PRG2, FMO2, UBE2H, VCAN, ALKBH8, RYBP, FOXO1, DHTKD1, LRCH1, NKTR, DLG2, USP9Y, RIBC1, GET4, CNTFR, IGSF10, MAP3K2, ZNF566, PPM1K, SZRD1, MICAL2, ZNF74, TRIM55, SF3B1, ZFC3H1, CCNK, IRX3, GHR, LARP1, SSTR1, SCAF11, LRRCC1, GIGYF2, TMEM106A, APOA5, SGCB, PLD5, ALDH9A1, BORCS7, ZNF652, SPTLC2, SESN3, ICA1L, STAT2, CRYBG3, VCX2, CARD6, APPL1, COL15A1, CADM2, FAM117B, TLR3, CREBRF, ZC3H18, NFIX, CMYA5, ZNF382, CRACR2A, MBNL3, RBM47, NEK1, TPM4, MIS18BP1, CHM, LRRC58, DUT, RAB11FIP1, TENT4B, TMEM150C, WDFY3, PPFIBP1, MYH10, EHBP1L1, CNKSR3, GJD4, CNTLN, SEC24B, CEP89, RASSF8, CYP17A1, GPX2, ETV6, SPIRE1, CDK14, IFNA21, ERC1, NBPF15, RPS4Y2, TMEM140, DOK5, CMBL, ZNF696, EDEM1, APCS, RAB14, XYLB, LPP, FAM161A, RHOBTB3, ITSN1, APOA4, HNRNPH1, EMSY, PPM1A, PHF6, ZBTB40, MAST1, ZNF800, DUSP8, MTPN, BRD3, MARVELD2, CAMK2N1, BCO2, H4C11, POGLUT1, SAFB2, DUSP10, CPE, PPP4R2, EHBP1, EIF1AY, KAT6B, TNMD, FMR1, SRI, PANK3, WASHC4, DCPS, ARHGAP35, TCF7L1, NPAT, CXXC4, GGTLC1, THSD7A, CCND1, ZRSR2, TMTC1, PZP, SYNE2, LRRC19, TBC1D2B, HDGF, PTPN11, CSTA, SMG6, PRR14L, GCC2, IL3RA, ACKR3, TACC1, REEP6, PYROXD2, ARMH4, NEURL3, RFC1, DNAAF9, EIF2S1, LAMB3, EFHC1, TGFBR3, MXD4, SLX4IP, SMC1A, FAM227B, UTP23, FYB1, LRP4, DDX43, FBXO32, FAM222A, UGT2B17, CNDP1, TTLL7, ARHGAP29, PAPPA2, RBAK, PSRC1, TANC2, ST6GAL2, GFRA2, CYBRD1, ZNF563, CDHR2, DYRK2, MOB3B, NEB, ARSD, ERCC6L2, SYDE2, ATG3, CHMP1B, SACK1F, BAGE5, DAPK2, BDP1, NOL6, ALDOC, ACSS3, FOXN2, SNX19, ZEB1, WTAP, DZANK1, RBM24, ALPK2, BPY2, STAG2, SPATA1, SORD, WNT11, TMSB4Y, ZNF704, STX18, TGOLN2, SLC49A3, TRIM52, AGGF1, BPTF, RUNX1T1, KL, ATRX, ACBD5, E2F5, TIMM8A, BMPR2, RALBP1, SRRM1, PTPRE, SAV1, QKI, POP1, EVI5, HYDIN, DST, RTTN, ANKRD17, TFF2, UTP14A, SLC23A3, IL36G, SRP72, FGF7, HSBP1L1, CBL, FANCM, IRF2BPL, RWDD2A, SYNCRIP, PRKG1, ZNF8, PLA1A, SLC25A36, VAT1L, TTC3, RET, GSTCD, CYP1A2, TSLIG3A, JMJD1C, VSIG2, ENPP2, KMT2E, FAM193A, FST, GNA14, IPO9, ONECUT1, TAS2R19, SRSF3, SLF1, LGALS1, KMT2A, ASCL1, INA, FCHO2, ZNF148, KANK4, PCDHGA3, RAD54L2, ULK4, CEP290, COL4A4, ASPH, UBE2W, ANGPTL1, TUFT1, AP4E1, SLC31A1, DGAT1, ABCA13, PABPC1, RFPL2, GTF2A1, ZMAT1, SPIN1, ABCA5, ORC4, RPS4Y1, ZNF544, MYCN, DDX3X, DAZL, SPATA13, RBM5, KIAA0319L, OOEP, SLC35G2, PHTF1, PCP4L1, KLHL24, UCP3, LRRTM4, HACD2, MLEC, PPP4R4, GOLGA2, TECTA, TAF7L, RBFOX2, PCDHGB1, KLHL20, UTY, C1orf105, TMEM97, REST, SLC2A12, ANKRD11, SUSD3, HADHA, DAZ2, TMEM74, PPARA, ZBED1, CMTM4, NID1, NEURL1, MIER1, RAB29, MYO5A, SCN9A, CDC14C, PANX2, HNF4A, PEBP4, EP300, GALK1, HIP1, LPGAT1, RASA2, MTUS2, ERVW-1, ANKRD36, C5orf58, CCDC171, GDAP1, ATAD2, ZBTB41, DNAJB12, PFKFB3, ZDHHC14, KLHL3, EIF1AX, NOL8, SLC35E1, LAMA3, VGLL4, KMT2C, DGAT2, PBX1, AQP6, IQCH, CD59, SUCNR1, HDAC9, SEL1L, GFUS, ANK3, YTHDC2, PDE11A, ZFPM2, PPM1E, LMTK1, TMX4, CEP152, MAGI3, USP36, IGF1, LDLR, RORA, PTH2R, OXR1, RAD23A, SPATA18, ZNF770, MARVELD3, CSRP2, LONP2, ETV1, DIRAS3, KCNK3, VWDE, TMTC3, CELF6, CDC40, ATP1B2, ALCAM, VIL1, KANK2, ZNF28, UBR1, LIMS1, DIPK2A, KCTD7, OTUD3, RUNX1, IDO2, SIK3, SLC25A37, TAS2R43, GYG2, TXLNG, MPLKIP, ACER1, MBL2, OFD1, AEN, MORC1, TUT7, STRN, SUPT16H, ARHGEF4, PNPLA3, ZNF207, MYOM1, SNRK, RTN2, ZBTB38, ANKRD12, RPS4X, NBPF9, CNTN3, ATP11B, CCDC57, P2RY1, DCAF5, CDC14B, CEP97, ATF7IP, ETNPPL, GPCPD1, FYB2, PCYOX1, CCDC137, HPR, SHC4, ZNF682, MGA, ZNF829, BMP2, EPB41L1, IQGAP2, CLDN1, ZNRF3, MLLT6, BOD1L1, IQSEC3, PIK3CA, ENOX2, MATCAP2, CITED2, KLF13, VSTM2L, SMARCC1, CCDC40, PA2G4, NUCKS1, EML4, WNK4, RASL11B, LHX2, IL22RA1, SKIC3, FDFT1, MYLK, CYP3A4, MIGA1, GABRB3, SLC25A12, ANKRD18A, AJUBA, ZYG11B, SYNPO2, SULF2, KLHL17, CRTC3, PEG3, KPNA3, PKD2, CCDC174, SCLY, SMG1, TMEM217, EFCAB14, TTC28, BMPR1B, AGMAT, PACS1, MPP7, MACROD2, INTU, KCNK12, CCSAP, CSNK1G1, PTPRC, GPAT2, ASH1L, MTHFD1L, MYEOV, NFIA, NCKAP5, GBP4, CDH15, BBX, RSRC1, CDCA7L, ZFY, PHTF2, IGF2, MAP4K5, NOCT, PGR, CPEB4, AHCTF1, HOXD11, SP4, CREBBP, FAF2, HPS5, FKBP14, RIF1, GFRA1, KDM5B, RFLNB, ACSM5, KIAA1549, JUN, CCDC34, FOSL1, KDM4A, ESPL1, SLC24A4, NIPSNAP1, SOSTDC1, CEP85L, DZIP3, STK4, IVD, MEF2A, TRIM14, MTG2, MAPDA, DPP6, P2RY8, XAF1, SLC30A4, PPP1R12A, BLOC1S6, GAPVD1, GOLGA3, FRMD3, WAC, NF2, SIGLEC11, GMDS, ZNF766, SLC5A12, P2RX7, RAB11FIP2, EVC, ZBED3, ANKIB1, PLEK2, GUCY1A1, CES4A, STS, SLC16A14, RUFY2, TFF1, RFPL1, ABCA1, BTBD8, TSPAN13, SETD5, TULP4, MBNL1, COX18, SYNJ2BP, RALGAPA1, MTMR9, PGAP4

Column: pone.0023506.s006.xls-Table_S2B-Unnamed_2
Genes (645): GALNT9, REEP3, C6orf132, RGPD4, HS2ST1, B3GALNT2, INSR, ZNF595, ARL8B, SNX10, HKDC1, GATAD1, BTNL8, ZNF37A, ODC1, FILIP1, SFTPA1, ALDOB, S100A10, TULP3, BRIP1, SLC4A10, CLDN7, HLA-DMB, MS4A14, CCDC7, RREB1, IFNLR1, NBPF3, TP63, ANGPT1, KIF21A, SLC12A1, IL23A, RHPN2, GNA11, RGS5, PCID2, UNC93A, PSKH1, HIPK1, DYNC1H1, VSIG10L, CELSR1, ZIM2, LRRC4, ENTPD7, SRGAP2, DDX17, KCNA3, FLRT3, SERPINB9, TRIR, EDNRB, POTEM, TSPYL2, SULT1B1, CNNM3, TCF25, GOLGA8G, MYOF, FOXO3B, KLHL29, FUT5, GTF3C3, AQP4, APBB1IP, ERICH5, PHF21A, PSD3, OVGP1, ZNF160, SAMD12, TRIM58, SMC5, SYCP2, LSG1, VWA1, FYRD1, ID2, DICER1, IER3IP1, ESRRG, BCL3, TOR1AIP2, TRIM9, DUSP1, ASPHD1, STRBP, CD8A, PCSK9, CXADR, HACD3, H1-1, KIAA1143, TNRC6B, ZNF229, LURAP1L, NOTUM, NCKAP1, ZFAND5, NR1D2, POFUT3, PER3, FAM177A1, GBP1, RASGEF1B, TFPI2, IGSF22, FLRT2, IL7, CHEK2, CLDN2, PCGF5, SCRN3, HRH1, PALMD, COLEC10, MGAT4C, KRT222, VCX, ZYG11A, NSUN7, DCSTAMP, ANKRD13D, CCDC186, CD3G, AURKC, NTRK2, FAM9B, LARS1, SORT1, RPGR, OR51E1, SIMC1, PRDM12, HYCC2, KIF1B, HIPK3, RBM11, HNRNPA1, ZNF397, ADIPOR2, STAG3, CPNE6, VXN, EPHA3, MXD1, PRKCI, IBTK, KRT23, RAVER1, TYW3, MAK, C3orf62, PCDH9, PPRC1, AKAP13, UPP1, AKT3, FNDC1, PPIL2, MBTD1, CDC42BPA, SORCS2, CLTRN, CCNT1, VTI1A, FNIP2, ZFP3, OR5L2, TCEA1, LNPEP, AZGP1, NUCKS1, SMAD5, LECT2, CBX1, MOB1A, HNRNPR, SVEP1, NPLOC4, YPEL2, SCLT1, NIPAL3, C1orf21, IGSF9, MCTP2, FAM162B, BBS5, USP51, RUNX2, IGFALS, SULT1E1, CAND1, CSF2RA, F2RL1, SGCE, TRIL, DOCK8, PMP2, BRCC3, RNF125, USP43, TMEM178A, PCSK5, SLFN13, COL3A1, INPP4B, RPS6KA6, CD44, PIK3CG, MLIP, GNAO1, ZNF562, ZNF671, TCHH, GOLIM4, PITPNM3, AURKA, MAEL, CIDEA, OSGIN1, GLIPR1L2, PIK3R1, SV2B, TBX3, THSD4, BTLA, TMEM33, FZD5, DNAJB14, PDE9A, NEDD4L, HMGCS1, SPOCK3, RAMP1, FGF14, NRG1, TNPO3, IGSF21, SYT1, FARP2, ZNF609, FOXP2, ETV5, VAPA, GTF2IRD2, LRRC2, SLC38A10, MAU2, SLC4A4, P4HA1, ZNF689, ZC3H6, TGFBR1, FAM76A, TGM1, GADD45B, XRN1, CROT, ADGRL3, CAV1, ME1, DSTYK, OVOL1, MMP1, HSD3B1, HS6ST2, GRIA3, IRAK3, MED13, UBE2QL1, SHBG, RCAN2, ZC3H11A, SRGAP1, SDS, HLA-DOA, CCL5, SLC16A7, VCX3A, ZNF683, PRR7, MS4A2, INO80D, FIMP1, EGFL8, TAS2R45, TRA2B, ZNF432, SECISBP2, DTWD2, CEP350, PI3, BRWD3, LARP4, FIBIN, MCC, RNF186, TAF13, RBM43, EIF5A, CWH43, DZIP1, TBC1D8B, CEP128, PDE7A, ENAH, UGT2A1, DDX21, USP40, THOC6, BLVRB, COCH, PRKCB, CYP4Z1, SUZ12, NKAPL, RPL6, SERPINA12, ZNF776, CYP27B1, GPALPP1, GSTM3, RIPOR2, SSBP1, WNK3, TGFBRAP1, MSMO1, ARPP21, MIER3, GOLGA3, B3GNT5, HSD17B7, RBM3, HMGA1, KCNH7, RASAL2, DENND4A, PPP2R5E, CRP, CA1, ATF5, NOS1, PTBP2, PTN, SCGN, RBM20, ITPKA, SHPRH, SLC35A3, PRPH2, TNFSF11, PARP14, APOBEC3H, TPBG, C9orf72, TXLNA, BMP4, PARM1, PDK4, RAB3C, VSTM4, KAZN, EPB41L5, TMPRSS4, POLH, CLDN11, TOX, RNF34, CYP26B1, RHEX, LDAF1, RASEF, PTK6, CHD6, LCN6, RC3H1, SETD7, ZNF446, KCNJ3, PCDH18, BRD4, OXSR1, SLC28A2, LUZP2, ORC2, NANOG, OR1L3, ASCC3, ACSL6, LIFR, FOXF1, CRYAA, USP27X, PHYHIPL, CA12, IGFBP1, DOCK5, FMO5, CTDP1, CFAP43, SNX9, FH, BNC2, RALGPS1, DYNC1LI2, SRD5A2, LEAP2, CDC42EP2, THNSL2, CRCT1, PDZRN4, SPOP, HERC6, MAB21L2, GOLGA8A, SLC7A6, IFITM1, FADS6, SPIRE2, SHISA3, RBMX, NOX4, AXL, EMP1, RGS16, GASK1A, GRIN2C, KLHL27, PAX8, PRKCE, CAPN3, ARL17A, PIP4P2, AEBP2, TMEFF2, VANGL1, PIEZO2, SLFNL1, FBLN1, DLGAP4, KIF16B, CACUL1, MACF1, PAPSS2, TBC1D24, GTSF1, LBP, PLCB1, ZNF24, OAS2, IMPA1, SOCS7, LCP1, ABTB3, RUFY3, JAK1, STON2, NFIC, ITM2A, ZNF516, H6PD, PGGT1B, EIF4H, EIF2S3, PAIP2B, GNPNAT1, NAA16, PGM2L1, HECTD4, PRELP, ZXDC, CSH1, SDAD1, UBQLN1, MAGI1, ADCY10, KLK10, LMCD1, EYA2, NREP, TRIM16, ASNS, NBPF10, CD55, PKHD1, KRTAP5-8, MORN3, E2F3, RFPL3, OXNAD1, TRPS1, C17orf67, ANKRD29, SMCHD1, CARMIL3, B4GALT1, EDNRA, SLIT2, IRAG1, AHNAK, PDGFRA, PRKAB2, SLC45A3, IL6R, PRRG2, SAMD11, IL20RB, CAMSAP1, NUCB2, CNTNAP3, TXNIP, PRKDC, HERPUD2, CCDC90B, ZC3H15, EFCAB12, NUSAP1, CCDC82, ALDH1L1, CAVIN3, CYP2A13, JAKMIP2, RGS3, SLC39A12, SLC71A2, N4BP2, PPM1F, MMP19, GLTPD2, PEG10, GCOM1, CRTAC1, SEC61B, NEU4, TMEM139, CLDN16, C14orf132, RND2, PER2, OSBPL11, DTNA, SLAMF1, PLPBP, TRPM7, SOCS3, ASF1A, GBP7, GPATCH11, TFAM, ADRB1, CTSZ, MSX1, SH3KBP1, AKAP12, HERC5, LRRN3, UPP2, SLC8A1, PCDH7, HOOK1, PBX2, IKZF3, KIAA1671, KCNMB2, ID1, BANP, GNL3, MEOX2, MAP3K3, APOOL, NSD1, ALB, OLFM2, FOSL2, TAFA5, AMIGO1, GINS3, TYW1B, ELOVL6, RNF213, HLF, RHOXF1, KNL1, PLCB4, FOXC1, PBRM1, NSD3, SLC6A2, CEACAM21, FGF20, AGAP1, ANKRD26, CDH4, KIDINS220, MRC1, BLID, NUDT8, SERBP1, PUS3, FBXL17, VAX2, ATOH7, NPC1L1, TPSB2, RAP2B, LEPROT, MLLT1, WASF2, ARB2A, MDFIC, RAB1B, NKX6-2, GNL1, CD84, UNKL, PROSER3, MS4A8, PCDHGB3, ARID5B, ACSL4, GZMK, DNAH5, BCAT1, LDLRAD4, ALDH3A2, UBE2R2, SLC7A14, EPCIP, MAST4, POMZP3, ETV7, FHL2, CDS1, ZNF441, GPR155, PTGFR, FZD7, KCNIP3, NAMPT, CBLN4, KRTAP9-9, CACNB1
